Paper: PMC12452835
Source: Rummagene, which extracts columns of genes from supplementary tables. Genes are given as human symbols even where the study used another organism, and not in the table's order.

Column: pnas.2519251122.sapp.pdf-1-C2; pnas.2519251122.sapp.pdf-1-C2_1
Genes (7): C9 C7 SUPT20H PLAC8 C3 C12orf57 C4A

Column: pnas.2519251122.sapp.pdf-2-C1; pnas.2519251122.sapp.pdf-2-C1_1
Genes (8): C6 C12orf57 C3 C7 C2 C4A C9 C5
